Paper: PMC7278163
Source: Rummagene, which extracts columns of genes from supplementary tables. Genes are given as human symbols even where the study used another organism, and not in the table's order.

Column: 13046_2020_1609_MOESM7_ESM.docx-0-Target_Gene
Caption: prometastatic factor in ccRCC, we performed a series of loss-of-function studies in ACHN and **7**  Additional file 7:Table S2. Association of SALL4 with matrix metalloproteinases (MMPs) and tissue inhibitors of metalloproteinases (TIMPs)
Genes (13): MMP19, MMP13, TIMP3, MMP21, MMP25, MMP20, MMP9, MMP3, MMP12, MMP23B, MMP26, TIMP4, MMP17

Column: 13046_2020_1609_MOESM4_ESM.docx-0-Target_Gene
Caption: its oncogenic activities in ccRCC, we set out to check the putative function of SALL**4**  Additional file 4:Table S1. Correlation between SALL4 and proliferation-associated genes
Genes (27): CCND2, RB1, E2F8, TOP2A, FOXM1, CDKN1B, E2F3, CDKN1C, PLK1, MYBL2, E2F1, CCNA2, CCNB2, E2F4, PCNA, CCNB1, CCNA1, BUB1, CDKN1A, CDK2, CCNE2, CDK1, CCNE1, MKI67, E2F7, E2F2, CDK3
